Paper: PMC12904702
Gene lists read by software from the paper's tables and supplementary files (Rummagene). Names were converted to human gene symbols, whatever the organism studied; row order is not kept.

Column: jci-136-193758-s338.xlsx-Sheet1-Unnamed_1
Genes (149): ACTA2, ADGRE2, ADGRL4, AKR1C4, ANGPTL3, ANLN, APCS, APOA5, APOM, ASF1B, ASPM, ASPN, AURKB, BANK1, BCL11A, BCL11B, BHLHE41, BHMT2, C1QA, C1QB, C1QC, C5AR1, CALCRL, CCL5, CCNA2, CD2, CD247, CD34, CD37, CD3D, CD3E, CD3G, CD55, CD79A, CD79B, CD96, CENPF, CEP55, CLDN5, CLEC14A, CLSPN, COL12A1, COL1A2, COL3A1, COX4I2, CSF1R, CST7, CYP2D6, CYYR1, DCN, DERL3, DIPK2B, DLGAP5, EDNRA, EMCN, ESCO2, FAM162B, FCMR, FCRL5, FKBP11, FOLR2, FOXS1, FPR3, FRZB, GJA1, GOLT1A, GPNMB, GPX2, GSTA2, GTSE1, GUCY1A2, GZMA, GZMK, GZMM, H1-5, H3C2, HIGD1B, HPD, IGSF6, IL1B, IL7R, IRF4, ITM2C, JCHAIN, JSRP1, KDR, KIF15, KIF23, KIF2C, KLRB1, LCK, LGALS4, LILRB2, LILRB5, LY9, MEF2C, MKI67, MMRN2, MS4A1, MS4A4A, MS4A7, MYCT1, MZB1, NCOR2, NKG7, NOTCH3, ORM2, PCK1, PCLAF, PDE1A, PDK1, PILRA, PLA2G5, PLA2G7, PLVAP, POU2AF1, POU2F2, PPP1R1A, PRAP1, PRKG1, PTGS2, PTPRB, RALGPS2, RAMP3, RGN, RGS5, ROBO4, SELL, SH2D1A, SHCBP1, SIGLEC1, SLAMF8, SLCO2A1, SOX18, SPAG4, SPIB, SSR4, ST6GALNAC4, SULT2A1, SWAP70, TAGLN, TM4SF18, TM4SF5, TNFRSF13C, TNFRSF17, TOP2A, TTPA, VPREB3, VWF

Column: jci-136-193758-s339.xlsx-Sheet1-Unnamed_1
Genes (141): AKAP5, ANXA1, AREG, ASF1B, ASPM, AURKB, BATF, BIRC5, BRCA1, CARD16, CCL20, CCL5, CCNB2, CD160, CD200, CD27, CD4, CD63, CD7, CD82, CD8A, CD8B, CDC20, CDCA3, CDCA5, CDT1, CEBPD, CEMIP2, CENPA, CENPU, CHAF1A, CHEK1, CLIC3, CLSPN, CMC1, CRTAM, CTLA4, CTSC, CTSW, CX3CR1, CXCL13, DHFR, DLGAP5, DNPH1, DUSP4, E2F1, EFHD2, FABP5, FAM111B, FCER1G, FCGR3A, FEN1, FGFBP2, FKBP5, FOXP3, GINS2, GNLY, GPR183, GPR65, GSTP1, GTSE1, GZMA, GZMB, GZMH, GZMK, H3C2, H3C8, HJURP, IKZF2, IKZF3, IL2RA, IL2RB, IL6ST, IL7R, ITM2A, KIF14, KIF15, KIF23, KIF4A, KLRB1, KLRC1, KLRD1, KLRF1, KLRG1, LAG3, LAIR2, LAYN, LIMA1, LIMS1, LTB, LYST, MAF, MATK, MCM2, MCM4, MCM5, MYOM2, NAMPT, NCR3, NKG7, NMB, NR3C1, NR4A2, ORC6, PCLAF, PDCD1, PLAC8, PLEK, PLK1, PPP1CC, PRF1, PTMS, RBPJ, RGS1, RGS2, RNF19A, RTKN2, S1PR5, SESN3, SLC4A10, SPC25, SPON2, STAM, TBC1D4, TIGIT, TK1, TNF, TNFRSF18, TNFRSF4, TNFRSF9, TOX, TOX2, TSHZ2, TYMP, TYMS, TYROBP, UBE2C, XCL1, XCL2, ZEB2, ZWINT

Column: jci-136-193758-s341.xlsx-Sheet1-Unnamed_1
Genes (160): ACTB, ACTG1, ADGRE5, ALOX5AP, ANXA1, APOBEC3C, APOBEC3G, ARPC1B, ASPM, ATP1B3, BEX3, BHLHE40, BIRC5, CALR, CCL4, CCL5, CCNB1, CCNB2, CCND2, CD69, CD7, CD81, CD99, CDK1, CDKN3, CENPE, CENPF, CENPM, CENPW, CEP55, CKS1B, CLEC2B, CLSPN, CNOT6L, CORO1B, CTLA4, CUL9, CXCR4, DEK, DLGAP5, DNAJB1, DNMT1, DNPH1, DTYMK, DUSP5, DUT, EFHD2, ELF1, ENO1, EPB41, ERN1, FABP5, FOS, FOSB, FTH1, GADD45A, GADD45B, GADD45G, GAPDH, GEM, GIMAP7, GNLY, GPR183, GPR65, GZMA, GZMH, GZMK, H1-2, H1-5, H2AC11, H2AZ1, H2AZ2, H4C3, HELLS, HMGB1, HMGB2, HMGN2, HMMR, HSP90AA1, HSPA1A, HSPH1, ID2, ID3, IFNG, IL1R2, IL2RA, JUN, JUND, KLF2, KLRB1, LAIR2, LDHA, LEPROTL1, LGALS1, LMNA, LTA, MAD2L1, MAP2K3, MCM7, MGAT4A, MKI67, MYADM, MYL6, NFKBIA, NKG7, NR4A2, NUDT1, NUSAP1, PCLAF, PCNA, PDE4D, PDIA6, PGAM1, PKM, PLAAT4, PLIN2, PPP2R5C, PSME2, PTGER4, PTP4A3, RANBP1, RGS2, RPL34, RPS27, RRM2, RTKN2, S100A4, SLC2A3, SMC2, SMS, STMN1, SYNE2, SYNGR2, TC2N, TGFB1, TIMP1, TIPARP, TK1, TMPO, TNFRSF18, TNFRSF1B, TNFRSF4, TNFRSF9, TOP2A, TPI1, TPX2, TRAT1, TSC22D3, TUBA1B, TUBA1C, TUBA4A, TUBB, TXNIP, TYMP, TYMS, UBE2C, VIM, ZFP36, ZFP36L2, ZWINT

Column: jci-136-193758-s342.xlsx-Sheet1-Supplemental_Table_7_T_cell_proliferation_signature_gene_for_Treg_MKI67_cluster_Related_to_Supplemental_Figure_6D
Genes (30): BTN2A2, BTN3A1, CD24, CD55, CEBPB, CLC, CORO1A, CR1, CTLA4, CTNNB1, CTPS1, DHPS, DLG1, EBI3, GLMN, GPNMB, HHLA2, IL23R, LILRB1, LILRB2, LILRB4, MALT1, RASGRP1, RC3H1, RIPK3, TMIGD2, TNFRSF13C, TNFSF13B, TSPAN32, VSIG4

Column: jci-136-193758-s342.xlsx-Sheet1-Unnamed_1
Genes (30): ABL1, AGER, AIF1, CADM1, CARD11, CCDC88B, CD28, DLG5, DOCK2, EFNB1, ELF4, EPO, ERBB2, FKBP1B, FOXJ1, FYN, ICOSLG, IL27, IL4I1, LGALS9B, LRRC32, MAD1L1, NCK2, NCSTN, PLA2G2D, PTPN22, PYCARD, SCRIB, TMEM131L, TNFRSF21

Column: jci-136-193758-s342.xlsx-Sheet1-Unnamed_2
Genes (30): ANXA1, CBLB, CD209, CD274, CD80, CD86, CLEC4G, HAVCR2, HES1, HLA-A, HLA-DMB, HLA-DPA1, HLA-DPB1, HLA-DRB1, HLA-E, HLA-G, HMGB1, IGF1, IGF2, IHH, IL1A, IL1B, IL2, IL2RA, IL4, IL6, IL6ST, NCKAP1L, PDE5A, PLA2G2E

Column: jci-136-193758-s342.xlsx-Sheet1-Unnamed_3
Genes (30): ARG1, ARG2, CD46, FOXP3, IDO1, IL10, IL12B, IL12RB1, IL15, IL18, IRF1, JAK2, JAK3, KITLG, LEP, LGALS3, LGALS9, LMO1, MAPK8IP1, MSN, NCK1, P2RX7, PAWR, PNP, TNFRSF14, TNFRSF9, TNFSF14, TNFSF8, TNFSF9, ZBTB7B

Column: jci-136-193758-s342.xlsx-Sheet1-Unnamed_4
Genes (30): BAX, CCND3, CD40LG, CD70, CRTAM, FADD, GPAM, IL20RB, IL23A, LMBR1L, PELI1, PIK3CG, PLA2G2A, PLA2G5, PPP3CA, PPP3CB, PRKAR1A, PRKCQ, PRNP, PSMB10, PTPN6, PTPRC, RC3H2, RIPK2, SASH3, SELENOK, SH3RF1, TWSG1, WNT4, ZP4

Column: jci-136-193758-s342.xlsx-Sheet1-Unnamed_5
Genes (30): BCL6, BID, BMI1, BMP4, CCL19, CCL5, CD81, DNAJA3, IL21, LGALS9C, PLA2G2F, RAC2, RASAL3, RPS3, RPS6, SDC4, SFTPD, SH2D2A, SHH, SLAMF1, SLC11A1, SLC4A2, SLC7A1, SOS1, SOS2, SPN, SPTA1, TNFSF18, VSIR, XCL1

Column: jci-136-193758-s342.xlsx-Sheet1-Unnamed_6
Genes (28): ARMC5, CASP3, CCR2, CD151, CD1D, CD276, CD3E, CD6, DOCK8, ITCH, NDFIP1, PDCD1LG2, PRDX2, SCGB1A1, STAT5B, SYK, TFRC, TGFBR2, TNFRSF1B, TNFRSF4, TNFSF4, TP53, TRAF6, TYK2, VCAM1, VTCN1, ZAP70, ZP3

Column: jci-136-193758-s343.xlsx-Sheet1-Unnamed_1
Genes (945): ABCB1, ABCC1, ABCG1, ABHD8, ACOT9, ACOX2, ACP5, ACSL4, ACSL6, ACTA2, ADAMTS10, ADAMTS6, ADAP1, ADAT2, ADCY3, ADCY9, ADGRG1, ADRB2, AFAP1L2, AGAP1, AGAP3, AGFG1, AGMAT, AGPAT2, AGPAT3, AGPAT4, AGPAT5, AGTRAP, AHI1, AHNAK, AHR, AIF1, AIFM2, AIM2, AKAP11, AKAP5, AKAP7, AKR1C3, ALCAM, ALOX5AP, AMIGO2, ANK3, ANKRD28, ANKRD35, ANKS1B, ANTXR2, ANXA1, AOAH, AP1S1, APBA2, APOM, AQP3, AREG, ARHGAP11B, ARHGAP18, ARID3A, ARID5A, ARL3, ARL4D, ARMH1, ARNT, ASAP1, ASB2, ASCL2, ASPH, ASPM, ASXL2, ATL1, ATOSB, ATP10D, ATP11A, ATP1B1, ATP2A2, ATP2B1, ATP8B4, ATP9A, AUTS2, AZIN2, B3GAT1, B3GNT2, BACH1, BBS7, BCAS4, BCL2A1, BCL2L11, BEND4, BEX2, BEX5, BFSP1, BICDL1, BIRC3, BMERB1, BMF, BPGM, BRCA2, BTG2, BTLA, BTNL8, BUB1B, C11orf21, C12orf75, C1orf162, C1orf21, C2CD2, C4BPA, CACNA2D2, CALM3, CAMK1, CAMK2N1, CAMK4, CAMKK2, CAPG, CAPN12, CARM1, CARS1, CASK, CASP10, CASS4, CASZ1, CAV1, CBLB, CCDC112, CCDC141, CCDC50, CCL23, CCL3, CCL3L1, CCL4L2, CCNE2, CCR5, CCR6, CCR7, CCRL2, CD109, CD160, CD200, CD200R1, CD226, CD27, CD28, CD2BP2, CD300A, CD320, CD38, CD52, CD59, CD7, CD70, CD72, CD74, CD79B, CD80, CD82, CD84, CDC25B, CDCA7, CDCA7L, CDK14, CDK6, CDKN1C, CDKN2A, CDKN2B, CDKN2D, CDKN3, CDYL2, CEMIP2, CENPE, CENPF, CENPM, CEP15, CEP170, CEP41, CEP78, CERS6, CHEK1, CHI3L2, CHKA, CHN1, CHRNA1, CHST2, CIP2A, CISH, CKAP2, CKB, CLCF1, CLCN7, CLDND1, CLECL1, CLNK, CMKLR1, COL18A1, COL5A3, COL6A2, COL6A3, COL9A2, COMMD5, COPZ2, COQ2, CORO1B, CORO2A, COTL1, CPA5, CPNE7, CRACR2B, CRBN, CREM, CRIM1, CRIP2, CRTAM, CSF1, CTDP1, CTHRC1, CTLA4, CTNNAL1, CTSA, CTSB, CTSD, CTSS, CTSZ, CTTN, CUX1, CX3CR1, CXCL13, CXCR2, CXCR3, CXCR6, CYB561, CYSTM1, DAPK2, DAPP1, DENND6B, DESI1, DGKA, DGKH, DHRS3, DHX32, DKK3, DNMT3A, DNPH1, DOT1L, DPF3, DPP4, DSTN, DUSP1, DUSP16, DUSP2, DUSP4, DUSP6, DUSP8, DYNLT3, DZIP3, E2F7, ECE1, ECT2, EDARADD, EEIG1, EEIG2, EFHD2, EFNA5, EGLN1, EGR1, EGR3, EIF4A3, ELAPOR1, EMC9, EMILIN2, EMP3, ENPP4, ENTPD1, EOMES, EPHA1, EPHA4, EPHX2, EPHX4, EPOP, EPS8L2, ERBB2, ERMP1, ERN1, ETV1, ETV3, ETV7, EVA1B, EVC2, FABP5, FAF1, FAM169A, FAM184A, FAM184B, FAM241B, FAM3C, FANCL, FARP1, FARP2, FASLG, FBLN5, FBXL19, FBXO2, FCGR3A, FCGR3B, FCGRT, FCRL6, FEZ1, FGFBP2, FGL1, FGR, FKBP15, FKBP1A, FKBP5, FLNA, FLT3LG, FMNL3, FNDC3B, FOS, FRMD4B, FRY, FUT8, FXYD2, FXYD7, FZD3, FZD6, GAB3, GADD45G, GALM, GALNT1, GALNT2, GALNT3, GAN, GAPDH, GAS7, GBP2, GCHFR, GCNT2, GCSAM, GDPD5, GEM, GFOD1, GGA2, GK, GK5, GKAP1, GLDC, GLIPR2, GMDS, GNA12, GNAO1, GNB4, GNG4, GNLY, GOLIM4, GOLM1, GPATCH11, GPD2, GPR137B, GPR141, GPR18, GPR183, GPR35, GRAMD1A, GRAMD1B, GRAMD4, GSAP, GSTM4, GTF3C1, GYS1, GZMB, GZMH, GZMK, H1-2, H2BC15, HAO1, HAPLN3, HAVCR2, HBA1, HDIP1, HEATR1, HECTD2, HES4, HES6, HHEX, HIBCH, HIC1, HIF1A, HIPK2, HIVEP1, HLA-DMA, HLA-DMB, HLA-DOA, HLA-DPA1, HLA-DPB1, HLA-DQA1, HLA-DQB1, HLA-DRA, HLA-DRB1, HLA-DRB5, HLF, HMGB3, HMOX1, HNRNPLL, HPGD, ICA1, ICAM2, ICOS, ID3, IFNGR1, IGFBP3, IGFLR1, IKZF3, IKZF4, IL10, IL21, IL23A, IL5RA, IL6ST, IL7R, INPP1, INPP4B, INPP5F, IPCEF1, IRF2BPL, IRF4, IRF8, IRS2, ITGA1, ITGA2, ITGA5, ITGA6, ITGAM, ITGB1, ITIH1, ITIH3, ITM2A, ITM2C, ITPRID2, ITPRIPL2, JAKMIP2, JAML, JARID2, JAZF1, JMJD4, JMY, JUN, JUNB, KCNK5, KCNK6, KCNN4, KCNQ5, KDM5B, KDSR, KIF11, KIF18A, KIF19, KIF20B, KIFC3, KIR2DL4, KLF2, KLF3, KLF7, KLHL23, KLHL6, KLRF1, KLRG1, KNL1, KRT86, KSR2, LAG3, LAIR1, LAIR2, LANCL2, LAYN, LDLRAD4, LDLRAP1, LEF1, LGALS1, LGALS3, LGALS9, LHFPL6, LILRB1, LIMS1, LMCD1, LMNA, LPAR5, LPCAT1, LRATD2, LRRC8B, LRRN3, LSR, LTB, LXN, LYAR, LYN, LYRM7, LYST, MAL, MAN1A1, MAN1C1, MAOB, MAP1LC3A, MAP4K3, MAP9, MAPK7, MAST4, MASTL, MATK, MCM5, MCM6, MCUB, MEAK7, MEF2C, METRNL, METTL4, METTL8, MEX3B, MFSD1, MGAT4A, MIS18BP1, MKI67, MLC1, MOB1B, MPP7, MPZL3, MS4A1, MS4A6A, MTAP, MTHFD1, MTHFD1L, MTMR8, MTSS1, MTUS1, MTX3, MX1, MXD1, MYADM, MYB, MYBL1, MYL5, MYL6B, MYO1E, MYO6, MYO7A, MYOM2, N4BP2, NAB1, NAF1, NAMPT, NANS, NAPRT, NAT14, NBL1, NCALD, NCAM1, NCAPG, NCF1, NCF4, NCR1, NDFIP2, NEBL, NEK1, NELL2, NFAT5, NFE2L3, NFIL3, NHS, NHSL2, NIN, NIT1, NKG7, NLRP2, NME8, NMRK1, NOD2, NPC2, NR3C2, NR4A1, NR4A2, NR5A2, NSG1, NTNG2, NUAK1, NUDT14, NUDT7, NUSAP1, OAS1, ORAI3, OSBPL3, OSBPL5, OTUD1, P2RX4, P2RX5, P2RX7, P2RY10, P2RY11, PAG1, PAICS, PALLD, PAM, PAQR4, PAQR6, PARK7, PARVB, PARVG, PASK, PATJ, PATL2, PBLD, PCED1B, PCLAF, PCSK5, PDCD1, PDE7B, PDGFA, PDGFRB, PDLIM4, PDLIM7, PDZD4, PECAM1, PELI1, PERP, PFKFB3, PGGHG, PHACTR2, PHEX, PHLDA1, PHLDB2, PHLPP1, PHTF2, PIF1, PIP5K1B, PITPNM2, PKIA, PKM, PLA2G2C, PLAC8, PLAGL1, PLCG1, PLCL1, PLEK, PLEKHA1, PLEKHA5, PLEKHG2, PLEKHG3, PLEKHO1, PLP2, PLPP1, PLSCR1, PLXNC1, PMEPA1, POFUT4, POLR1E, PON2, POU2AF1, PPA1, PPM1L, PPP1R14B, PPP3CA, PRDM5, PRF1, PRKAR1B, PRKCA, PRMT9, PRNP, PROK2, PRRG4, PRRX2, PRSS23, PSTPIP2, PTCH1, PTGDR, PTGDS, PTGER2, PTMS, PTPN11, PTPN12, PTPN6, PTPRJ, PTPRK, PTPRN2, PXN, QPRT, QSOX2, RAB11FIP1, RAB11FIP5, RAB27B, RAB38, RANBP2, RAP1GAP2, RAP2A, RAP2B, RARA, RARG, RASA3, RASGEF1A, RASGRF2, RASGRP2, RASSF3, RASSF4, RBPJ, RCAN3, RCBTB2, RDH10, REEP2, REG4, RENBP, RETREG1, RGCC, RGL4, RGS1, RGS10, RGS13, RGS16, RGS2, RGS4, RHBDF2, RHOB, RIN3, RIPOR2, RNF144A, RNF157, RNF19A, ROGDI, RRAS2, S100A10, S100A4, S100B, S1PR1, S1PR5, SAA2, SAA4, SALL4, SAMD3, SARDH, SATB1, SBK1, SBNO2, SCLY, SCPEP1, SCX, SDCBP, SDE2, SEC14L1, SEL1L3, SELL, SEMA4C, SEMA7A, SERP2, SERPINA6, SERPINB1, SERPINB6, SERPINC1, SERPING1, SESN3, SETBP1, SFMBT2, SFXN1, SFXN2, SFXN5, SGK1, SGK3, SGPP2, SGTB, SH2D1B, SH3BGRL2, SH3BP5, SIRPG, SLA, SLC15A4, SLC1A4, SLC25A4, SLC27A2, SLC2A8, SLC35D2, SLC35E1, SLC35F2, SLC39A10, SLC4A4, SLC66A2, SLC7A5, SLCO3A1, SLCO4A1, SLCO4C1, SLF1, SLFN11, SMC4, SMCO4, SMIM10, SMIM14, SMIM24, SMIM3, SMPDL3A, SMS, SMYD4, SNAP47, SNX10, SNX29, SNX8, SNX9, SOCS2, SOCS3, SORL1, SOX13, SPATS2L, SPECC1, SPEF2, SPNS3, SPON2, SPRY1, SPRY2, SQOR, SRGAP2B, SRGAP3, SSBP3, SSH1, SSX2IP, ST6GALNAC3, ST8SIA1, ST8SIA6, STAM, STAMBPL1, STARD10, STARD13, STARD4, STAT1, STAT3, STK38, STRBP, SUPT4H1, SUSD1, SUSD3, SVIL, SYNGR1, SYNGR2, SYNJ2, SYNM, SYPL1, TBC1D2B, TBC1D4, TC2N, TCEAL3, TCF7, TESPA1, TET2, TFDP2, TFEB, TGFBR3, THRA, TIAM1, TIGIT, TIMD4, TIMELESS, TMCC3, TMEM121, TMEM140, TMEM14C, TMEM273, TMEM44, TMEM63A, TMPRSS3, TNF, TNFRSF1B, TNFRSF25, TNFRSF9, TNFSF14, TNFSF4, TNFSF8, TNFSF9, TNIP3, TNRC6C, TNS3, TOP2A, TOX, TOX2, TP53BP1, TP53I11, TP53INP1, TPCN2, TPRG1, TPST2, TPX2, TRAF5, TRAPPC2B, TRAT1, TRIB1, TRIB2, TRPS1, TSHZ2, TSHZ3, TSPAN17, TSPAN2, TSPAN5, TTC16, TTC24, TTC38, TTC39B, TTC9, TTN, TTYH3, TUBB2A, TXNIP, TYMP, TYMS, TYROBP, UAP1, UBASH3A, UBASH3B, UBE2F, UCP2, UGCG, UPP1, USP20, USP36, USP53, VCAM1, VCL, VDR, VEGFB, VPS25, VSIG10, WARS1, WDHD1, WHRN, WNT10A, WWTR1, XCL1, XCL2, XXYLT1, ZBED2, ZBTB10, ZBTB32, ZBTB44, ZBTB46, ZC2HC1A, ZC3H12C, ZC3H12D, ZDBF2, ZEB1, ZMAT1, ZMIZ1, ZNF282, ZNF331, ZNF365, ZNF496, ZNF683, ZNF79, ZNF93, ZNRF1

Column: jci-136-193758-s344.xlsx-Sheet1-Supplemental_Table_9_Cytotoxic_and_exhausted_CD8_T_cell_gene_set_Related_to_Figure_3B_Supplemental_Figure_7B_and_7D
Genes (8): EOMES, FASLG, GZMB, GZMK, IFNG, NKG7, PRF1, TBX21

Column: jci-136-193758-s344.xlsx-Sheet1-Unnamed_2; jci-136-193758-s345.xlsx-sup_Fig_7C-Gene
Genes (5): CTLA4, HAVCR2, LAG3, PDCD1, TIGIT

Column: jci-136-193758-s345.xlsx-sup_Fig_2A-Gene
Genes (19): ACTA2, ALB, APOA2, CD14, CD3D, CD68, CD79A, CD8A, CLDN5, COL1A1, COL1A2, GNLY, LYZ, MKI67, MS4A1, MZB1, NKG7, PECAM1, PTPRC

Column: jci-136-193758-s345.xlsx-sup_Fig_4A-Gene
Genes (25): CCL20, CCR7, CD4, CD8A, CTLA4, CXCL13, FOXP3, GNLY, GPR183, GZMB, GZMH, GZMK, IFNG, IL7R, LAG3, MKI67, NKG7, NMB, PCNA, PDCD1, SLC4A10, STMN1, TNFRSF4, XCL1, XCL2

Column: jci-136-193758-s345.xlsx-sup_Fig_6A-Gene
Genes (8): DNAJB1, GZMA, GZMH, HSPA1A, MKI67, PCNA, TNFRSF18, TNFRSF4

Column: jci-136-193758-s345.xlsx-sup_Fig_6C-Gene
Genes (5): CTLA4, ENTPD1, HAVCR2, LAG3, TIGIT
